Paper: PMC12714915
Source: Rummagene, which extracts columns of genes from supplementary tables. Genes are given as human symbols even where the study used another organism, and not in the table's order.

Column: fpsyt-16-1685109.nxml-Table_1-NO
Genes (10): F12, F11, F8, F9, F3, F7, F5, F2, ATP5PF, F10
